Paper: PMC10601816
Gene lists read by software from the paper's tables and supplementary files (Rummagene). Names were converted to human gene symbols, whatever the organism studied; row order is not kept.

Column: cro-2023-0016-0001-533572.nxml--Gene
Caption: in-frame fusion (NM 003900, NM 006180). No additional targetable alterations were identified (shown in **Table 1**)  NGS TSO500 DNA and RNA (hybrid capture-based next-generation sequencing assay targeting 523 tumor-associated genes and assessing tumor mutational burden and microsatellite instability)SQSTM1-NTRK2TP53NFE2L2NOTCH3KDRDAXXCCND3ABL1
Genes (7): CCND3 DAXX NOTCH3 TP53 KDR ABL1 NFE2L2
